Gene lists read by software from the paper's tables and supplementary files (Rummagene). Names were converted to human gene symbols, whatever the organism studied; row order is not kept.

Genes (13): PI4K2A, SNX17, CCT5, DDR2, YWHAE, ATP1B1, STUB1, TGFBR1, SNX6, FYN, TCP1, STIP1, CCT3
Column: sciadv.adt3943_sm.pdf-0-Unnamed_1

Paper: PMC12047437
